Paper: PMC2950675
Source: Rummagene, which extracts columns of genes from supplementary tables. Genes are given as human symbols even where the study used another organism, and not in the table's order.

Column: pcbi.1000938.s011.xls-Sheet1-Unnamed_1
Caption: p-value = 8.71×10−70. Given the relatively low number of actual clinical negatives available (see **Table S5**)  Clinical gene-deficient renal disorder benchmark data. The set of clinically-observed gene-deficient renal metabolic disorder phenotypes collected from the OMIM database are presented that were used to perform AROC analysis. Clinical positives are observed disorder phenotypes with respect to specific metabolite reabsorptions or secretions associated with a gene deficiency, and clinical negatives are disorder phenotypes that were clinically confirmed not to occur in association with a gene deficiency.(0.03 MB XLS)  Click here for additional data file
Genes (25): FH, CYP27B1, NDUFS4, NDUFV1, SLC4A1, NDUFA1, SLC1A1, DDC, SLC5A1, SLC3A1, SLC4A4, SLC12A3, NDUFA11, PTGIS, PRODH, NDUFS1, COX6B1, SLC7A9, SLC5A2, NDUFS6, OCRL, XDH, NDUFS2, UQCRB, UQCRQ

Column: pcbi.1000938.s009.xls-Sheet1-Official_Symbol
Caption: Methods. The 41 predicted metabolic protein off-targets were the focus of this study (see **Table S3**)  Metabolic protein drug target predictions. All predicted metabolic protein targets for CETP inhibitors were subject to multiple levels of analysis to determine their possible causal role in adverse drug response phenotypes. An x indicates a positive result with respect to column labels representing each level of analysis. The proteins are sorted by the number of analyses suggesting a causal role.(0.03 MB XLS)  Click here for additional data file
Genes (38): HMOX2, STARD3, UGP2, GLTP, DLAT, INMT, TDO2, CYP21A2, SLC2A7, STS, CYP19A1, HAO2, PYCR1, AANAT, CYP2C9, PTGIS, PDE10A, SLC2A5, PFKFB1, IDO1, CSAD, SLC4A1, ACOX1, HSD17B10, HSD17B4, PCTP, PFAS, UQCRC1, HAL, PPOX, COASY, HSD17B1, HAO1, CRAT, HNMT, DHODH, TTPA, PDE1C

Column: pcbi.1000938.s010.xls-Sheet_1-Official_Gene_Symbol
Caption: predicted to impact renal objective functions are displayed in Figure S1, Figure S2 and **Table S4**  Summary and validation of gene deficiencies causing renal metabolic disorders. The complete list of gene deficiencies predicted to cause renal metabolic disorders is presented. Specific impacted renal secretions and reabsorptions are also displayed using metabolite abbreviations as represented in Recon1. Clinically observed phenotypes validating the association of these genetic deficiencies with predicted metabolic renal disorders found in the OMIM database and literature are noted. These validated predictions are listed first in the table, and the remaining predictions are sorted by the type of renal disorders caused by the gene deficiencies in simulation.(0.05 MB XLS)  Click here for additional data file
Genes (115): NSF, NDUFV2, NDUFA10, MT-ND4, NDUFS6, SLC5A1, NDUFA5, MT-ND1, NDUFS3, SLC13A2, COX6B1, MT-ND6, SLC3A1, NDUFB7, SLC5A2, CYC1, XDH, IDH2, NDUFS4, DDC, GDA, COX7A2, UQCRH, CYP27B1, MT-ND4L, SUCLG1, NDUFB5, NDUFB4, ATP5MG, PRODH, NDUFA6, SLC28A3, SLC7A10, NDUFB2, UQCRC2, GRHPR, NDUFV1, UQCRFS1, DLST, COX6C, NDUFA12, COX5B, COX7B2, MT-ND2, NDUFB1, UQCRB, NDUFA13, NDUFA3, COX6B2, NDUFS8, COX8C, ACO2, SLC16A10, NT5E, SLC43A2, SLC25A11, NDUFS7, NDUFA1, COX5A, NDUFC2, COX6A1, RBKS, SUCLG2, NDUFS2, SLC1A1, ABCC1, MT-CO2, NDUFS1, NDUFB8, COX4I1, UQCRC1, UQCR11, COX6A2, NDUFA11, COXFA4, COX7A1, FH, ATP5ME, NDUFB9, NDUFC1, SLC25A1, SORD, GOT1, SDHC, PDHX, NDUFB3, SDHA, DLD, SDHB, NDUFA8, SLC37A4, SDHD, COX4I2, COX8A, AK3, CAT, PTGIS, ATP5F1B, NDUFA7, MT-ND5, UQCRQ, NDUFAB1, COX7C, NDUFS5, ALDH18A1, NDUFB10, SOD2, COX7A2L, COX7B, NDUFA9, ALDH1L1, SLC7A9, NDUFA2, SLC3A2, MT-ND3
